Source: Rummagene, which extracts columns of genes from supplementary tables. Genes are given as human symbols even where the study used another organism, and not in the table's order.

Genes (12): LGI1, MEGF8, NEK10, PIGX, RTN4, STAC3, TIFA, TIMD4, TPM1, UPF2, ZHX3, ZNF317
Column: 41540_2019_90_MOESM4_ESM.xlsx-BRCA_GeneSets-Unnamed_1057
Caption: of the data, the clusters of co-expression (subsequently referred to as modules, Supplemental Table **2**)  Supplemental Table 2

Genes (10): LHB, MEGF9, NEK11, PIK3C2A, RWDD3, TIGAR, TIMP1, TPM2, UQCRH, ZNF324
Column: 41540_2019_90_MOESM4_ESM.xlsx-BRCA_GeneSets-Unnamed_1058
Caption: of the data, the clusters of co-expression (subsequently referred to as modules, Supplemental Table **2**)  Supplemental Table 2

Genes (11): LHCGR, MEIS3, NEURL1, PIK3CA, RWDD4, STAMBPL1, TIGD2, TLE4, TPM4, URB1, ZNF335
Column: 41540_2019_90_MOESM4_ESM.xlsx-BRCA_GeneSets-Unnamed_1059
Caption: of the data, the clusters of co-expression (subsequently referred to as modules, Supplemental Table **2**)  Supplemental Table 2

Genes (11): LHFPL4, NFATC4, PIK3CB, RYBP, STAP1, TLE1, TLR1, TPST1, UROD, ZNF358, ZNF365
Column: 41540_2019_90_MOESM4_ESM.xlsx-BRCA_GeneSets-Unnamed_1060
Caption: of the data, the clusters of co-expression (subsequently referred to as modules, Supplemental Table **2**)  Supplemental Table 2

Genes (11): ATP5MK, LHX1, NFIA, PIK3R4, RYK, STARD4, TLR2, TLX1, TPST2, ZNF362, ZNF423
Column: 41540_2019_90_MOESM4_ESM.xlsx-BRCA_GeneSets-Unnamed_1061
Caption: of the data, the clusters of co-expression (subsequently referred to as modules, Supplemental Table **2**)  Supplemental Table 2

Genes (12): LHX3, NFKBIZ, PIN4, SAMD8, SLC49A3, STAT1, TLR4, TM4SF18, TRAM2, USP1, ZNF408, ZNF469
Column: 41540_2019_90_MOESM4_ESM.xlsx-BRCA_GeneSets-Unnamed_1062
Caption: of the data, the clusters of co-expression (subsequently referred to as modules, Supplemental Table **2**)  Supplemental Table 2

Genes (12): CLTRN, LHX5, NFS1, PJA2, SAP30L, SLC75A1, STAT4, TLR6, TRIM9, USP5, ZNF414, ZNF483
Column: 41540_2019_90_MOESM4_ESM.xlsx-BRCA_GeneSets-Unnamed_1063
Caption: of the data, the clusters of co-expression (subsequently referred to as modules, Supplemental Table **2**)  Supplemental Table 2

Genes (11): MGAT4A, NINJ1, PKN2, SAR1A, STK4, TLR7, TMEM40, TRIM59, USP6NL, ZNF428, ZNF503
Column: 41540_2019_90_MOESM4_ESM.xlsx-BRCA_GeneSets-Unnamed_1064
Caption: of the data, the clusters of co-expression (subsequently referred to as modules, Supplemental Table **2**)  Supplemental Table 2

Genes (12): LIM2, MGMT, NKAIN1, PKP2, SAR1B, STK10, TLR8, TMEM43, TRIO, USP13, ZNF444, ZNF532
Column: 41540_2019_90_MOESM4_ESM.xlsx-BRCA_GeneSets-Unnamed_1065
Caption: of the data, the clusters of co-expression (subsequently referred to as modules, Supplemental Table **2**)  Supplemental Table 2

Genes (11): LIN28A, MGST2, NKD1, PLA2G12A, SARNP, STK17A, TLR9, TMEM61, USP26, ZNF524, ZNF575
Column: 41540_2019_90_MOESM4_ESM.xlsx-BRCA_GeneSets-Unnamed_1066
Caption: of the data, the clusters of co-expression (subsequently referred to as modules, Supplemental Table **2**)  Supplemental Table 2

Genes (10): MICAL2, NKX3-1, PLEKHA1, STK17B, TLR10, TMEM64, TRO, USP37, ZNF526, ZNF608
Column: 41540_2019_90_MOESM4_ESM.xlsx-BRCA_GeneSets-Unnamed_1067
Caption: of the data, the clusters of co-expression (subsequently referred to as modules, Supplemental Table **2**)  Supplemental Table 2

Genes (11): MIEF2, NLRP5, PLEKHA3, SART3, STK40, TM6SF1, TMEM71, TRPC1, USP39, ZNF557, ZNF697
Column: 41540_2019_90_MOESM4_ESM.xlsx-BRCA_GeneSets-Unnamed_1068
Caption: of the data, the clusters of co-expression (subsequently referred to as modules, Supplemental Table **2**)  Supplemental Table 2

Genes (10): MICOS10, NME5, PLEKHA5, SCAMP1, STOML1, TMC8, TMEM108, UTP11, ZNF574, ZNF853
Column: 41540_2019_90_MOESM4_ESM.xlsx-BRCA_GeneSets-Unnamed_1069
Caption: of the data, the clusters of co-expression (subsequently referred to as modules, Supplemental Table **2**)  Supplemental Table 2

Genes (11): MIPOL1, NMNAT3, PLEKHB2, SCAPER, STX11, TMED6, TMEM131L, TSHZ3, VRK1, ZNF576, ZYX
Column: 41540_2019_90_MOESM4_ESM.xlsx-BRCA_GeneSets-Unnamed_1070
Caption: of the data, the clusters of co-expression (subsequently referred to as modules, Supplemental Table **2**)  Supplemental Table 2

Genes (9): ANKRD40CL, ARHGAP42, NMRK2, PLRG1, SCARB2, SUCNR1, TMEM51, TSPAN2, WAC
Column: 41540_2019_90_MOESM4_ESM.xlsx-BRCA_GeneSets-Unnamed_1071
Caption: of the data, the clusters of co-expression (subsequently referred to as modules, Supplemental Table **2**)  Supplemental Table 2

Genes (8): NOP14, PLS1, SCFD1, TMEM139, TMEM52B, TSPAN4, WDCP, ZNF580
Column: 41540_2019_90_MOESM4_ESM.xlsx-BRCA_GeneSets-Unnamed_1072
Caption: of the data, the clusters of co-expression (subsequently referred to as modules, Supplemental Table **2**)  Supplemental Table 2

Genes (9): NOS1AP, PMS1, SCOC, SUSD1, TMEM109, TMEM154, TSPAN11, WDHD1, ZNF581
Column: 41540_2019_90_MOESM4_ESM.xlsx-BRCA_GeneSets-Unnamed_1073
Caption: of the data, the clusters of co-expression (subsequently referred to as modules, Supplemental Table **2**)  Supplemental Table 2

Genes (9): NOSTRIN, PNN, SCP2, SYK, TMEM140, TMEM178B, TSPAN18, WDR4, ZNF593
Column: 41540_2019_90_MOESM4_ESM.xlsx-BRCA_GeneSets-Unnamed_1074
Caption: of the data, the clusters of co-expression (subsequently referred to as modules, Supplemental Table **2**)  Supplemental Table 2

Genes (9): NOXA1, PNO1, SCRN3, SYT11, TMEM156, TMEM200C, TTC28, WDR37, ZNF628
Column: 41540_2019_90_MOESM4_ESM.xlsx-BRCA_GeneSets-Unnamed_1075
Caption: of the data, the clusters of co-expression (subsequently referred to as modules, Supplemental Table **2**)  Supplemental Table 2

Genes (8): NPAS1, PNRC2, SCYL2, SYTL3, TMEM163, TMEM213, TWIST1, ZNF653
Column: 41540_2019_90_MOESM4_ESM.xlsx-BRCA_GeneSets-Unnamed_1076
Caption: of the data, the clusters of co-expression (subsequently referred to as modules, Supplemental Table **2**)  Supplemental Table 2

Genes (9): IGSF9B, NPDC1, SDHAF3, STING1, TAGAP, TMEM217, TWIST2, WDR62, ZNF668
Column: 41540_2019_90_MOESM4_ESM.xlsx-BRCA_GeneSets-Unnamed_1077
Caption: of the data, the clusters of co-expression (subsequently referred to as modules, Supplemental Table **2**)  Supplemental Table 2

Genes (8): NPFFR2, SDHB, TAP1, TMEM176A, TMEM238L, TWSG1, WDR76, ZNF775
Column: 41540_2019_90_MOESM4_ESM.xlsx-BRCA_GeneSets-Unnamed_1078
Caption: of the data, the clusters of co-expression (subsequently referred to as modules, Supplemental Table **2**)  Supplemental Table 2

Genes (9): NPHP1, POC5, SEC22A, TAP2, TMEM176B, TMOD1, UAP1L1, WDR77, ZNF784
Column: 41540_2019_90_MOESM4_ESM.xlsx-BRCA_GeneSets-Unnamed_1079
Caption: of the data, the clusters of co-expression (subsequently referred to as modules, Supplemental Table **2**)  Supplemental Table 2

Genes (9): NPNT, POLE3, SEC23IP, TAPBP, TMEM220, TMPRSS2, UBE2QL1, WEE1, ZNF837
Column: 41540_2019_90_MOESM4_ESM.xlsx-BRCA_GeneSets-Unnamed_1080
Caption: of the data, the clusters of co-expression (subsequently referred to as modules, Supplemental Table **2**)  Supplemental Table 2

Genes (9): MISP, NPY1R, POLK, SEC24A, TAPBPL, TMEM255A, TMPRSS3, UNC5B, ZNF865
Column: 41540_2019_90_MOESM4_ESM.xlsx-BRCA_GeneSets-Unnamed_1081
Caption: of the data, the clusters of co-expression (subsequently referred to as modules, Supplemental Table **2**)  Supplemental Table 2

Genes (8): MISP3, NQO1, POLR1H, POLR2B, SEC24B, TMOD2, TMPRSS13, XAGE1B
Column: 41540_2019_90_MOESM4_ESM.xlsx-BRCA_GeneSets-Unnamed_1082
Caption: of the data, the clusters of co-expression (subsequently referred to as modules, Supplemental Table **2**)  Supplemental Table 2

Genes (10): MKNK2, NR2E3, POLR3B, SEC24D, TBC1D10C, TMSB15A, TMSB4X, UNC5C, XK, ZSCAN9
Column: 41540_2019_90_MOESM4_ESM.xlsx-BRCA_GeneSets-Unnamed_1083
Caption: of the data, the clusters of co-expression (subsequently referred to as modules, Supplemental Table **2**)  Supplemental Table 2

Genes (10): LIPF, MKX, NRIP1, POP4, SEC61B, TBX21, TNF, USP11, YARS1, ZSCAN16
Column: 41540_2019_90_MOESM4_ESM.xlsx-BRCA_GeneSets-Unnamed_1084
Caption: of the data, the clusters of co-expression (subsequently referred to as modules, Supplemental Table **2**)  Supplemental Table 2

Genes (11): LMAN1L, MLPH, NRIP3, POP5, SEC62, TBXAS1, TMX4, TNFAIP2, UST, YDJC, ZSCAN26
Column: 41540_2019_90_MOESM4_ESM.xlsx-BRCA_GeneSets-Unnamed_1085
Caption: of the data, the clusters of co-expression (subsequently referred to as modules, Supplemental Table **2**)  Supplemental Table 2

Genes (11): LMO3, MMEL1, NRXN3, PPA1, SECISBP2L, TCF7, TNFAIP3, TNFRSF10D, VAT1L, YME1L1, ZSWIM3
Column: 41540_2019_90_MOESM4_ESM.xlsx-BRCA_GeneSets-Unnamed_1086
Caption: of the data, the clusters of co-expression (subsequently referred to as modules, Supplemental Table **2**)  Supplemental Table 2

Genes (10): MNS1, NT5M, PPA2, SELENOF, TCIRG1, TNFAIP8, TNFRSF11A, VCAN, YRDC, ZXDC
Column: 41540_2019_90_MOESM4_ESM.xlsx-BRCA_GeneSets-Unnamed_1087
Caption: of the data, the clusters of co-expression (subsequently referred to as modules, Supplemental Table **2**)  Supplemental Table 2

Genes (9): MOK, NTN4, PPAT, SENP2, TCL1A, TIPE2, TNFRSF11B, VCL, YWHAG
Column: 41540_2019_90_MOESM4_ESM.xlsx-BRCA_GeneSets-Unnamed_1088
Caption: of the data, the clusters of co-expression (subsequently referred to as modules, Supplemental Table **2**)  Supplemental Table 2

Genes (9): MORF4L2, NUDT16, PPCDC, SENP7, TCN2, TNFRSF1B, TNFRSF21, VDR, YWHAQ
Column: 41540_2019_90_MOESM4_ESM.xlsx-BRCA_GeneSets-Unnamed_1089
Caption: of the data, the clusters of co-expression (subsequently referred to as modules, Supplemental Table **2**)  Supplemental Table 2

Genes (7): MORN4, PPCS, SENP8, TCP11L1, TNFRSF4, TNFSF11, VEGFC
Column: 41540_2019_90_MOESM4_ESM.xlsx-BRCA_GeneSets-Unnamed_1090
Caption: of the data, the clusters of co-expression (subsequently referred to as modules, Supplemental Table **2**)  Supplemental Table 2

Genes (8): MPP7, NUMA1, PPHLN1, SERF1B, TDO2, TNFRSF8, TNNC2, VENTX
Column: 41540_2019_90_MOESM4_ESM.xlsx-BRCA_GeneSets-Unnamed_1091
Caption: of the data, the clusters of co-expression (subsequently referred to as modules, Supplemental Table **2**)  Supplemental Table 2

Genes (8): MREG, NUP214, PPID, TESPA1, TNFRSF9, TNNI2, VGLL3, ZDHHC13
Column: 41540_2019_90_MOESM4_ESM.xlsx-BRCA_GeneSets-Unnamed_1092
Caption: of the data, the clusters of co-expression (subsequently referred to as modules, Supplemental Table **2**)  Supplemental Table 2

Genes (6): MRFAP1, NXNL2, PPIF, SERINC5, TEX11, TNS4
Column: 41540_2019_90_MOESM4_ESM.xlsx-BRCA_GeneSets-Unnamed_1093
Caption: of the data, the clusters of co-expression (subsequently referred to as modules, Supplemental Table **2**)  Supplemental Table 2

Genes (8): MRFAP1L1, NXPH1, SERP1, TFEC, TNFSF8, TP63, VIM, ZGRF1
Column: 41540_2019_90_MOESM4_ESM.xlsx-BRCA_GeneSets-Unnamed_1094
Caption: of the data, the clusters of co-expression (subsequently referred to as modules, Supplemental Table **2**)  Supplemental Table 2

Genes (8): OCEL1, PPIP5K2, SERPINB1, TGFB1, TNFSF13B, TPO, VSTM4, ZIC2
Column: 41540_2019_90_MOESM4_ESM.xlsx-BRCA_GeneSets-Unnamed_1095
Caption: of the data, the clusters of co-expression (subsequently referred to as modules, Supplemental Table **2**)  Supplemental Table 2

Genes (8): MRPL43, OLFM1, PPM1B, SERPINI1, TGM2, TNFSF14, WDR86, ZMYND11
Column: 41540_2019_90_MOESM4_ESM.xlsx-BRCA_GeneSets-Unnamed_1096
Caption: of the data, the clusters of co-expression (subsequently referred to as modules, Supplemental Table **2**)  Supplemental Table 2

Genes (8): MRPS30, OSBPL6, PPP1CB, SETD7, THEMIS, TNIP1, WFDC1, ZNF8
Column: 41540_2019_90_MOESM4_ESM.xlsx-BRCA_GeneSets-Unnamed_1097
Caption: of the data, the clusters of co-expression (subsequently referred to as modules, Supplemental Table **2**)  Supplemental Table 2

Genes (9): CCN4, LPA, MS4A7, OSBPL10, PPP1CC, SETD9, THEMIS2, TNIP3, ZNF32
Column: 41540_2019_90_MOESM4_ESM.xlsx-BRCA_GeneSets-Unnamed_1098
Caption: of the data, the clusters of co-expression (subsequently referred to as modules, Supplemental Table **2**)  Supplemental Table 2

Genes (9): CCN5, MS4A8, OSCP1, PPP1R1C, SETMAR, TIFAB, TOGARAM2, TRDMT1, ZBTB35
Column: 41540_2019_90_MOESM4_ESM.xlsx-BRCA_GeneSets-Unnamed_1099
Caption: of the data, the clusters of co-expression (subsequently referred to as modules, Supplemental Table **2**)  Supplemental Table 2

Genes (9): MS4A14, OTOGL, PPP1R2, SF3B6, TIGIT, TOR4A, TRIM2, WLS, ZNF239
Column: 41540_2019_90_MOESM4_ESM.xlsx-BRCA_GeneSets-Unnamed_1100
Caption: of the data, the clusters of co-expression (subsequently referred to as modules, Supplemental Table **2**)  Supplemental Table 2

Genes (10): LPO, MS4A15, OTUD7B, PPP1R3E, SFR1, TIMD4, TOX, TRIM29, WNT2, ZNF275
Column: 41540_2019_90_MOESM4_ESM.xlsx-BRCA_GeneSets-Unnamed_1101
Caption: of the data, the clusters of co-expression (subsequently referred to as modules, Supplemental Table **2**)  Supplemental Table 2

Genes (10): LRAT, MSMB, OVOL1, PPP1R12A, SGMS1, TIMP1, TOX2, TRNP1, WNT5A, ZNF286A
Column: 41540_2019_90_MOESM4_ESM.xlsx-BRCA_GeneSets-Unnamed_1102
Caption: of the data, the clusters of co-expression (subsequently referred to as modules, Supplemental Table **2**)  Supplemental Table 2

Genes (8): MST1, P2RX4, PPP2CA, SGPP1, TLE4, TPK1, TRPC6, WNT5B
Column: 41540_2019_90_MOESM4_ESM.xlsx-BRCA_GeneSets-Unnamed_1103
Caption: of the data, the clusters of co-expression (subsequently referred to as modules, Supplemental Table **2**)  Supplemental Table 2

Genes (9): LRRC3, P2RY2, PPP3CA, SH3BGR, TLR1, TPP1, TRPM6, WT1, ZNF367
Column: 41540_2019_90_MOESM4_ESM.xlsx-BRCA_GeneSets-Unnamed_1104
Caption: of the data, the clusters of co-expression (subsequently referred to as modules, Supplemental Table **2**)  Supplemental Table 2

Genes (9): LRRC19, MSX2, P4HTM, PPP3CB, SH3GLB1, TLR2, TRABD2A, TRPM8, ZNF384
Column: 41540_2019_90_MOESM4_ESM.xlsx-BRCA_GeneSets-Unnamed_1105
Caption: of the data, the clusters of co-expression (subsequently referred to as modules, Supplemental Table **2**)  Supplemental Table 2

Genes (10): LRRC37A, MTA1, NCOR2, PAAF1, PPTC7, SHOC2, TLR4, TRPV6, WTIP, ZNF473
Column: 41540_2019_90_MOESM4_ESM.xlsx-BRCA_GeneSets-Unnamed_1106
Caption: of the data, the clusters of co-expression (subsequently referred to as modules, Supplemental Table **2**)  Supplemental Table 2

Genes (10): LRRC37A3, MTA3, PABPC1L, PPWD1, SIKE1, TLR6, TRAF1, TSHZ2, WWC2, ZNF485
Column: 41540_2019_90_MOESM4_ESM.xlsx-BRCA_GeneSets-Unnamed_1107
Caption: of the data, the clusters of co-expression (subsequently referred to as modules, Supplemental Table **2**)  Supplemental Table 2

Genes (9): MTCL1, PAH, PRDM4, SIN3A, TLR7, TRAF3, TSLP, WWC3, ZNF518B
Column: 41540_2019_90_MOESM4_ESM.xlsx-BRCA_GeneSets-Unnamed_1108
Caption: of the data, the clusters of co-expression (subsequently referred to as modules, Supplemental Table **2**)  Supplemental Table 2

Genes (7): MTERF2, PRDM15, SIRT1, TLR8, TSPAN6, WWTR1, ZNF622
Column: 41540_2019_90_MOESM4_ESM.xlsx-BRCA_GeneSets-Unnamed_1109
Caption: of the data, the clusters of co-expression (subsequently referred to as modules, Supplemental Table **2**)  Supplemental Table 2

Genes (9): LRRTM4, MTERF4, MTREX, PALM3, PRDX3, TLR9, TSPAN8, XG, ZNF639
Column: 41540_2019_90_MOESM4_ESM.xlsx-BRCA_GeneSets-Unnamed_1110
Caption: of the data, the clusters of co-expression (subsequently referred to as modules, Supplemental Table **2**)  Supplemental Table 2

Genes (9): LRTM1, MTHFR, PAPOLB, PREPL, SKP1, TLR10, TRAT1, TSPAN12, XPNPEP2
Column: 41540_2019_90_MOESM4_ESM.xlsx-BRCA_GeneSets-Unnamed_1111
Caption: of the data, the clusters of co-expression (subsequently referred to as modules, Supplemental Table **2**)  Supplemental Table 2

Genes (9): LTB4R2, MUC1, PARD6B, PRIMPOL, SLC10A7, TM6SF1, TTC7A, XYLT1, ZNF691
Column: 41540_2019_90_MOESM4_ESM.xlsx-BRCA_GeneSets-Unnamed_1112
Caption: of the data, the clusters of co-expression (subsequently referred to as modules, Supplemental Table **2**)  Supplemental Table 2

Genes (9): LUZP2, MUC5B, PARP3, PRKCI, SLC22A15, TMC8, TTC7B, YPEL4, ZNF787
Column: 41540_2019_90_MOESM4_ESM.xlsx-BRCA_GeneSets-Unnamed_1113
Caption: of the data, the clusters of co-expression (subsequently referred to as modules, Supplemental Table **2**)  Supplemental Table 2

Genes (7): LUZP4, MUC19, PATJ, SLC25A5, TMED6, TTC22, ZNF789
Column: 41540_2019_90_MOESM4_ESM.xlsx-BRCA_GeneSets-Unnamed_1114
Caption: of the data, the clusters of co-expression (subsequently referred to as modules, Supplemental Table **2**)  Supplemental Table 2

Genes (9): LY6G5C, PATZ1, PRMT6, PWWP3B, SLC25A24, TMEM51, TTLL4, ZBTB16, ZRANB3
Column: 41540_2019_90_MOESM4_ESM.xlsx-BRCA_GeneSets-Unnamed_1115
Caption: of the data, the clusters of co-expression (subsequently referred to as modules, Supplemental Table **2**)  Supplemental Table 2

Genes (10): LY6G6C, MYB, PAX2, PRPF4, SLC25A43, TMEM52B, TREM1, TTYH1, ZBTB20, ZSCAN5A
Column: 41540_2019_90_MOESM4_ESM.xlsx-BRCA_GeneSets-Unnamed_1116
Caption: of the data, the clusters of co-expression (subsequently referred to as modules, Supplemental Table **2**)  Supplemental Table 2

Genes (9): LYPD8, MYCBPAP, PAX9, PRP4K, SLC25A46, TMEM109, TREM2, TUB, ZBTB47
Column: 41540_2019_90_MOESM4_ESM.xlsx-BRCA_GeneSets-Unnamed_1117
Caption: of the data, the clusters of co-expression (subsequently referred to as modules, Supplemental Table **2**)  Supplemental Table 2

Genes (9): LYZL6, MYL5, PBX1, PRPF38B, SLC30A5, TMEM138, TUBA4A, ZC4H2, ZWILCH
Column: 41540_2019_90_MOESM4_ESM.xlsx-BRCA_GeneSets-Unnamed_1118
Caption: of the data, the clusters of co-expression (subsequently referred to as modules, Supplemental Table **2**)  Supplemental Table 2

Genes (9): MAB21L2, MYO6, PBX3, PRPF40A, SLC30A9, TMEM140, TUBB2B, ZCCHC24, ZWINT
Column: 41540_2019_90_MOESM4_ESM.xlsx-BRCA_GeneSets-Unnamed_1119
Caption: of the data, the clusters of co-expression (subsequently referred to as modules, Supplemental Table **2**)  Supplemental Table 2

Genes (10): MADCAM1, MYOZ3, PC, PRPS1, SLC31A1, TMEM156, TRIB2, TUBB6, ZDHHC2, ZYG11A
Column: 41540_2019_90_MOESM4_ESM.xlsx-BRCA_GeneSets-Unnamed_1120
Caption: of the data, the clusters of co-expression (subsequently referred to as modules, Supplemental Table **2**)  Supplemental Table 2

Genes (9): MAEL, MYRF, PCBD2, PRPS2, SLC33A1, TMEM163, TRIM5, UBASH3B, ZEB1
Column: 41540_2019_90_MOESM4_ESM.xlsx-BRCA_GeneSets-Unnamed_1121
Caption: of the data, the clusters of co-expression (subsequently referred to as modules, Supplemental Table **2**)  Supplemental Table 2

Genes (9): MAGEA1, MYRFL, PCDH20, PRRC1, SLC35A5, STING1, TRIM21, UBE2E2, ZFHX4
Column: 41540_2019_90_MOESM4_ESM.xlsx-BRCA_GeneSets-Unnamed_1122
Caption: of the data, the clusters of co-expression (subsequently referred to as modules, Supplemental Table **2**)  Supplemental Table 2

Genes (9): MAGEA2, MYRIP, PCGF3, PRRG4, SLC35D1, TMEM176A, TRIM22, UBE2E3, ZFP36L2
Column: 41540_2019_90_MOESM4_ESM.xlsx-BRCA_GeneSets-Unnamed_1123
Caption: of the data, the clusters of co-expression (subsequently referred to as modules, Supplemental Table **2**)  Supplemental Table 2

Genes (8): MAGEA3, MZF1, PCP2, PSIP1, SLC38A9, TMEM176B, UCHL1, ZFP37
Column: 41540_2019_90_MOESM4_ESM.xlsx-BRCA_GeneSets-Unnamed_1124
Caption: of the data, the clusters of co-expression (subsequently referred to as modules, Supplemental Table **2**)  Supplemental Table 2

Genes (7): MAGEA6, PCSK4, PSMA3, SLC44A3, TMEM220, TRPV2, ZFPM2
Column: 41540_2019_90_MOESM4_ESM.xlsx-BRCA_GeneSets-Unnamed_1125
Caption: of the data, the clusters of co-expression (subsequently referred to as modules, Supplemental Table **2**)  Supplemental Table 2

Genes (7): MAGEA8, N4BP3, PSMA4, SLF1, TMEM255A, UGT8, ZHX3
Column: 41540_2019_90_MOESM4_ESM.xlsx-BRCA_GeneSets-Unnamed_1126
Caption: of the data, the clusters of co-expression (subsequently referred to as modules, Supplemental Table **2**)  Supplemental Table 2

Genes (8): MAGEA9, NAB2, PCYOX1L, PSMA5, SLK, TMOD2, TSPAN14, ULBP2
Column: 41540_2019_90_MOESM4_ESM.xlsx-BRCA_GeneSets-Unnamed_1127
Caption: of the data, the clusters of co-expression (subsequently referred to as modules, Supplemental Table **2**)  Supplemental Table 2

Genes (6): NANOG, PSMA6, SLTM, TMSB4X, TSPAN16, UMODL1
Column: 41540_2019_90_MOESM4_ESM.xlsx-BRCA_GeneSets-Unnamed_1128
Caption: of the data, the clusters of co-expression (subsequently referred to as modules, Supplemental Table **2**)  Supplemental Table 2

Genes (7): NANS, PDE8B, SLU7, TNF, TSPAN32, UNC80, ZNF365
Column: 41540_2019_90_MOESM4_ESM.xlsx-BRCA_GeneSets-Unnamed_1129
Caption: of the data, the clusters of co-expression (subsequently referred to as modules, Supplemental Table **2**)  Supplemental Table 2

Genes (8): MAGEA11, PDE11A, PSMD1, SMAD1, TNFAIP2, TSPAN33, UPP1, ZNF423
Column: 41540_2019_90_MOESM4_ESM.xlsx-BRCA_GeneSets-Unnamed_1130
Caption: of the data, the clusters of co-expression (subsequently referred to as modules, Supplemental Table **2**)  Supplemental Table 2

Genes (8): MAGEA12, NAT1, PDLIM1, PSMD10, SMAD5, TNFAIP3, TTN, ZNF469
Column: 41540_2019_90_MOESM4_ESM.xlsx-BRCA_GeneSets-Unnamed_1131
Caption: of the data, the clusters of co-expression (subsequently referred to as modules, Supplemental Table **2**)  Supplemental Table 2

Genes (8): MAGEB2, NAT2, PDZK1, PSMD14, SMARCA5, TNFAIP8, VANGL2, ZNF483
Column: 41540_2019_90_MOESM4_ESM.xlsx-BRCA_GeneSets-Unnamed_1132
Caption: of the data, the clusters of co-expression (subsequently referred to as modules, Supplemental Table **2**)  Supplemental Table 2

Genes (9): MAGEB3, NBDY, PER2, PTAR1, SMARCAD1, TIPE2, TXK, VASH2, ZNF503
Column: 41540_2019_90_MOESM4_ESM.xlsx-BRCA_GeneSets-Unnamed_1133
Caption: of the data, the clusters of co-expression (subsequently referred to as modules, Supplemental Table **2**)  Supplemental Table 2

Genes (9): MAGEB4, NBPF4, PEX11A, PTBP2, SMC3, TNFRSF1B, TXNDC15, VEPH1, ZNF532
Column: 41540_2019_90_MOESM4_ESM.xlsx-BRCA_GeneSets-Unnamed_1134
Caption: of the data, the clusters of co-expression (subsequently referred to as modules, Supplemental Table **2**)  Supplemental Table 2

Genes (9): MAGEC1, NCEH1, PEX11G, PTCD2, SMC5, TNFRSF4, TYMP, VGLL1, ZNF575
Column: 41540_2019_90_MOESM4_ESM.xlsx-BRCA_GeneSets-Unnamed_1135
Caption: of the data, the clusters of co-expression (subsequently referred to as modules, Supplemental Table **2**)  Supplemental Table 2

Genes (8): MAGEC2, NDUFB8, PFKM, PTEN, TNFRSF8, TYROBP, VIT, ZNF608
Column: 41540_2019_90_MOESM4_ESM.xlsx-BRCA_GeneSets-Unnamed_1136
Caption: of the data, the clusters of co-expression (subsequently referred to as modules, Supplemental Table **2**)  Supplemental Table 2

Genes (8): MAGEC3, NEBL, PFN4, SMIM15, TNFRSF9, UBASH3A, VLDLR, ZNF697
Column: 41540_2019_90_MOESM4_ESM.xlsx-BRCA_GeneSets-Unnamed_1137
Caption: of the data, the clusters of co-expression (subsequently referred to as modules, Supplemental Table **2**)  Supplemental Table 2

Genes (7): LPA, MAP2K6, PGAM2, SMIM30, UBD, VSNL1, ZNF853
Column: 41540_2019_90_MOESM4_ESM.xlsx-BRCA_GeneSets-Unnamed_1138
Caption: of the data, the clusters of co-expression (subsequently referred to as modules, Supplemental Table **2**)  Supplemental Table 2

Genes (8): MAP3K19, PGLYRP2, PTGES3, SMN1, TNFRSF14, UBTD1, VSTM2L, ZSWIM4
Column: 41540_2019_90_MOESM4_ESM.xlsx-BRCA_GeneSets-Unnamed_1139
Caption: of the data, the clusters of co-expression (subsequently referred to as modules, Supplemental Table **2**)  Supplemental Table 2

Genes (9): MAP7D3, NECTIN2, PGPEP1, PTGR2, SMNDC1, TNFSF8, UNC13D, VTCN1, ZYX
Column: 41540_2019_90_MOESM4_ESM.xlsx-BRCA_GeneSets-Unnamed_1140
Caption: of the data, the clusters of co-expression (subsequently referred to as modules, Supplemental Table **2**)  Supplemental Table 2

Genes (7): LPO, NEDD4L, PGR, SNAP23, TNFSF12-TNFSF13, UPB1, VWCE
Column: 41540_2019_90_MOESM4_ESM.xlsx-BRCA_GeneSets-Unnamed_1141
Caption: of the data, the clusters of co-expression (subsequently referred to as modules, Supplemental Table **2**)  Supplemental Table 2

Genes (8): LRAT, MAPK10, NEK1, PHACTR3, PTP4A1, SNAPC5, UTS2, VWDE
Column: 41540_2019_90_MOESM4_ESM.xlsx-BRCA_GeneSets-Unnamed_1142
Caption: of the data, the clusters of co-expression (subsequently referred to as modules, Supplemental Table **2**)  Supplemental Table 2

Genes (7): MAS1, NEK10, PHF20, PTPMT1, TNFSF13B, VAMP5, WASF1
Column: 41540_2019_90_MOESM4_ESM.xlsx-BRCA_GeneSets-Unnamed_1143
Caption: of the data, the clusters of co-expression (subsequently referred to as modules, Supplemental Table **2**)  Supplemental Table 2

Genes (8): LRRC3, MASP1, NEK11, PHF21B, PTPN11, TNFSF14, VASH1, WASF3
Column: 41540_2019_90_MOESM4_ESM.xlsx-BRCA_GeneSets-Unnamed_1144
Caption: of the data, the clusters of co-expression (subsequently referred to as modules, Supplemental Table **2**)  Supplemental Table 2

Genes (8): LRRC19, MASP2, NEURL1, PHLDB3, PTPN12, TNIP1, VAV1, WDFY2
Column: 41540_2019_90_MOESM4_ESM.xlsx-BRCA_GeneSets-Unnamed_1145
Caption: of the data, the clusters of co-expression (subsequently referred to as modules, Supplemental Table **2**)  Supplemental Table 2

Genes (7): LRRC37A, MAT1A, NFATC4, PTRHD1, TNIP3, VCAM1, WIF1
Column: 41540_2019_90_MOESM4_ESM.xlsx-BRCA_GeneSets-Unnamed_1146
Caption: of the data, the clusters of co-expression (subsequently referred to as modules, Supplemental Table **2**)  Supplemental Table 2

Genes (8): LRRC37A3, MATN1, NFIA, PHYHD1, PUM2, TOGARAM2, VMO1, WIPF3
Column: 41540_2019_90_MOESM4_ESM.xlsx-BRCA_GeneSets-Unnamed_1147
Caption: of the data, the clusters of co-expression (subsequently referred to as modules, Supplemental Table **2**)  Supplemental Table 2

Genes (6): CCN6, MBD5, NFKBIZ, PURA, TOR4A, VNN1
Column: 41540_2019_90_MOESM4_ESM.xlsx-BRCA_GeneSets-Unnamed_1148
Caption: of the data, the clusters of co-expression (subsequently referred to as modules, Supplemental Table **2**)  Supplemental Table 2

Genes (9): CIMAP3, LRRC43, MBL2, NFS1, PUS7, SNRNP27, TOX, VNN2, WNK3
Column: 41540_2019_90_MOESM4_ESM.xlsx-BRCA_GeneSets-Unnamed_1149
Caption: of the data, the clusters of co-expression (subsequently referred to as modules, Supplemental Table **2**)  Supplemental Table 2

Genes (9): LRRC71, MC1R, NINJ1, PIGB, PUS7L, SNRPF, TOX2, VOPP1, XAGE3
Column: 41540_2019_90_MOESM4_ESM.xlsx-BRCA_GeneSets-Unnamed_1150
Caption: of the data, the clusters of co-expression (subsequently referred to as modules, Supplemental Table **2**)  Supplemental Table 2

Genes (8): MC2R, NKAIN1, PIGG, PWP1, SNUPN, TPBGL, VPREB3, XKR6
Column: 41540_2019_90_MOESM4_ESM.xlsx-BRCA_GeneSets-Unnamed_1151
Caption: of the data, the clusters of co-expression (subsequently referred to as modules, Supplemental Table **2**)  Supplemental Table 2

Genes (9): LRRTM4, MC4R, NKD1, PIGT, PWWP2A, SNX1, TPK1, VSIG4, XPNPEP1
Column: 41540_2019_90_MOESM4_ESM.xlsx-BRCA_GeneSets-Unnamed_1152
Caption: of the data, the clusters of co-expression (subsequently referred to as modules, Supplemental Table **2**)  Supplemental Table 2

Genes (9): LRTM1, MC5R, NKX3-1, PIGV, PXYLP1, SNX2, TPP1, VSIG10L, YBX1
Column: 41540_2019_90_MOESM4_ESM.xlsx-BRCA_GeneSets-Unnamed_1153
Caption: of the data, the clusters of co-expression (subsequently referred to as modules, Supplemental Table **2**)  Supplemental Table 2

Genes (9): LTB4R2, MCF2, NLRP5, PIH1D2, PYROXD1, SNX4, TRABD2A, VSIR, YBX3
Column: 41540_2019_90_MOESM4_ESM.xlsx-BRCA_GeneSets-Unnamed_1154
Caption: of the data, the clusters of co-expression (subsequently referred to as modules, Supplemental Table **2**)  Supplemental Table 2

Genes (8): LUZP2, MCHR1, NCOR2, NME5, PIK3R1, SNX13, WARS1, YEATS2
Column: 41540_2019_90_MOESM4_ESM.xlsx-BRCA_GeneSets-Unnamed_1155
Caption: of the data, the clusters of co-expression (subsequently referred to as modules, Supplemental Table **2**)  Supplemental Table 2

Genes (9): LUZP4, MCTP2, NMNAT3, PIP, R3HCC1L, SNX24, TRAF1, WAS, ZC3H12C
Column: 41540_2019_90_MOESM4_ESM.xlsx-BRCA_GeneSets-Unnamed_1156
Caption: of the data, the clusters of co-expression (subsequently referred to as modules, Supplemental Table **2**)  Supplemental Table 2

Genes (9): LY6G5C, MED31, NMRK2, PIP4K2C, RAB1A, SOD1, TRAF3, TUT4, WDFY4
Column: 41540_2019_90_MOESM4_ESM.xlsx-BRCA_GeneSets-Unnamed_1157
Caption: of the data, the clusters of co-expression (subsequently referred to as modules, Supplemental Table **2**)  Supplemental Table 2

Genes (8): LY6G6C, MEFV, NOP14, PIP5KL1, RAB3GAP1, SP3, WIPF1, ZCCHC18
Column: 41540_2019_90_MOESM4_ESM.xlsx-BRCA_GeneSets-Unnamed_1158
Caption: of the data, the clusters of co-expression (subsequently referred to as modules, Supplemental Table **2**)  Supplemental Table 2

Genes (8): LYPD8, MEP1A, NOS1AP, PKIB, RAB5A, SPART, XCL1, ZDHHC14
Column: 41540_2019_90_MOESM4_ESM.xlsx-BRCA_GeneSets-Unnamed_1159
Caption: of the data, the clusters of co-expression (subsequently referred to as modules, Supplemental Table **2**)  Supplemental Table 2

Paper: PMC6459838 (part 15 of 35)
